Gene lists read by software from the paper's tables and supplementary files (Rummagene). Names were converted to human gene symbols, whatever the organism studied; row order is not kept.

Genes (105): CRYBG1, IGSF10, PLBD2, NDUFAF6, ATG9A, ABCB6, PRKCB, CCDC83, GNA14, MYOM2, ANO7, ZNF230, SMAD4, DNM1L, F11, IGSF5, EIF4E2, ADGRL3, FHAD1, SON, FBN1, ERMAP, ENPP1, TTC27, DENND1A, SPIC, AK5, RARB, PCBD1, BRIP1, GLRA1, MCM8, APOL1, MKI67, BBS10, NF1, TRPC6, SLC5A9, UBA7, CEMIP2, PFKL, FAT4, H6PD, VPS13B, MTM1, SLC2A1, CAMK4, APP, FAN1, OR7A10, DPY19L2, ATP6V0A2, CYP27A1, PMS2, TSPAN12, AFF2, MECOM, ATM, FADS2, ZNF429, AVPR1A, GCNT2, FAM178B, RYR1, RNF39, PKP2, MAGI1, CCDC3, PTPN12, MPI, FBXL2, KPRP, FANCC, ZNF804B, RPGRIP1L, IFT54, BRCA2, PPWD1, LCORL, PLEKHM3, ASPM, TRPM1, AHI1, MLH1, PMPCA, SCN5A, GCK, FH, ARID5B, CASR, HLA-DQB2, HTN3, STRA6, DNAH7, CUBN, PRDM15, MMP26, OPCML, AGL, CACNB3, BRCA1, SACS, FGF3, TTC6, MSH2
Column: mmc2.xlsx-Table_S2-Unnamed_11; mmc2.xlsx-Table_S5-Unnamed_4

Genes (6): VAT1, TMEM106A, BRCA1, NBR1, RND2, CCDC200
Column: mmc2.xlsx-Table_S3-Unnamed_13

Genes (120): LCORL, SLC5A9, GCK, ERMAP, MMP26, MKI67, UBA7, TTC27, SMAD4, SPIC, MCM8, TTC4, MECOM, PMS2, ATP6V0A2, IHH, DNAH7, ENPP1, ZNF230, PMF1, SLC2A1, CACNB2, MSH6, ANO7, PLBD2, PFKL, CUBN, BBS10, LDLR, FAM178B, ASPM, RARB, NF1, TTC1, TRPC6, OR7A10, MYOM2, STRA6, IGSF5, GCNT2, CYP27A1, TSPAN12, RPGRIP1L, FBN1, AGL, H6PD, AVPR1A, FBXL2, CAMK4, VPS13B, ATG9A, IFI16, PRKCB, IFT54, DENND1A, MLH1, NDUFAF6, BRCA2, ABCB6, MPI, SCN5A, SON, TRIM5, CHRNE, SACS, MAGI1, DPY19L2, BRCA1, FANCC, FAN1, GNA14, APP, PLEKHM3, PIWIL4, PMPCA, FHAD1, ATM, KPRP, CCDC3, GNAS, TTC6, ZNF429, EIF4E2, AHI1, DNM1L, CEMIP2, HTN3, PCBD1, GLRA1, FADS2, APOL1, CRYBG1, TRPM1, CASR, PPWD1, RNF39, FERMT2, IGSF10, MTM1, BRIP1, TTN, MSH2, PIGB, CCDC83, SCN1A, OPCML, AFF2, FGF3, F11, AK5, PKP2, SIRT5, FAT4, CUZD1, RYR1, HLA-DQB2, BIVM-ERCC5, PRDM15, FH, PTPN12
Column: mmc2.xlsx-Table_S4-Unnamed_2

Genes (123): CYP27A1, CACNB2, DPY19L2, DNAH7, EIF4E2, SMAD4, PKP2, CACNB3, PMS2, AK5, CASR, SLC2A1, IHH, ATM, BRIP1, FBXL2, BRCA2, CAMK4, TRPM1, RNF39, RPGRIP1L, VPS13B, NDUFAF6, MECOM, SLC5A9, PCBD1, GCNT2, BRCA1, CUBN, MMP26, ATP6V0A2, LCORL, ASPM, TSPAN12, NF1, MTM1, RYR1, PLEKHM3, AFF2, OR7A10, PFKL, PRKCB, TTC6, GLRA1, IGSF5, STRA6, ATG9A, GNA14, SPIC, MPI, ANO7, TRPC6, FBN1, DNM1L, AHI1, ERMAP, TRIM34, FADS2, GCK, TTC1, AGL, ABCB6, FAT4, APOL1, SCN1A, PPWD1, TTN, APP, ENPP1, RARB, ZNF429, CUZD1, MKI67, FGF3, ZNF230, TTC27, FANCC, FAN1, SACS, MAGI1, IFT54, MYOM2, FERMT2, OPCML, MCM8, SCN5A, FHAD1, PLBD2, HLA-DQB2, SON, PTPN12, ERCC5, TTC4, CEMIP2, FAM178B, F11, FH, PRDM15, ZNF804B, LDLR, BBS10, KPRP, PMF1, ARID5B, UBA7, SIRT5, CHRNE, MLH1, CDKAL1, H6PD, CCDC83, IGSF10, MSH2, DENND1A, PIGB, IFI16, ADGRL3, MSH6, CCDC3, HTN3, PMPCA, PIWIL4, AVPR1A
Column: mmc2.xlsx-Table_S5-Unnamed_16; mmc2.xlsx-Table_S5-Unnamed_30; mmc2.xlsx-Table_S5-Unnamed_32

Genes (46): BRCA1, DPY19L2, STRA6, GCK, F11, CHRNE, ASPM, SON, IHH, MSH6, NF1, FANCC, PCBD1, FADS2, AHI1, BBS10, DNM1L, SACS, MSH2, BRCA2, BRIP1, FBN1, GLRA1, AK5, PKP2, IFT54, NDUFAF6, CUBN, H6PD, TTN, RYR1, CYP27A1, MLH1, FGF3, TSPAN12, CASR, RPGRIP1L, PMS2, TRPC6, LDLR, ATP6V0A2, ATM, MTM1, AGL, SMAD4, VPS13B
Column: mmc2.xlsx-Table_S6-Unnamed_2

Genes (5): TMEM258, FEN1, FADS1, FADS2, MYRF
Column: mmc3.xlsx-chr11_61837743-rs2072114-Gene; mmc3.xlsx-chr11_61837743-rs2072114-SYMBOL; mmc3.xlsx-chr11_61837743-rs2072114-HGNC_ID

Paper: PMC13504339
